Gene lists read by software from the paper's tables and supplementary files (Rummagene). Names were converted to human gene symbols, whatever the organism studied; row order is not kept.

Genes (143): ABHD3, ABL1, ADAM10, ADH1C, ADH7, AFAP1, AHNAK2, ALDH3B1, ANKRD12, ANKRD50, ANP32E, ARHGAP35, ARID4B, ATM, ATP11B, ATXN7, C5orf46, CDC27, CDK11A, CLIP4, CMYA5, CNOT3, COG3, COG8, COPA, CSTF1, CXCL12, DHX29, DST, DYM, ECHDC3, EDC3, EIF2AK1, ENGASE, EPC1, EVPL, FBXO28, FRG1, FRS2, GLUD2, GMPPA, GSDME, GSE1, HIVEP2, HLA-A, HLA-DQA1, HLA-DQA2, HLA-DQB1, HLA-DRB1, HLA-DRB5, HNRNPA1L2, IFT172, IKBIP, ITGB6, KANSL1, KRT13, LDLR, LIMK2, LNPK, LRP6, MAGI3, MED8, MFHAS1, MICB, MIIP, MUC20, MUC6, N4BP1, NACA2, NBPF15, NBPF9, NKAPL, NPIPA5, PABPC3, PARP4, PER3, PHF2, PHGDH, PIEZO1, PIP4K2B, PKP1, PKP2, PLIN4, PPP2R2D, PPP4R3B, PRKCI, PTPRB, QRICH1, RAB6D, RABEP1, RASAL2, RCC1, RO60, RRP36, SIRPB1, SLC4A2, SMC4, SPNS1, SPRR1A, SPRR1B, SREBF2, SSC5D, STON2, SYMPK, TAPBPL, THSD1, TM9SF4, TMC6, TMPRSS13, TNFRSF10C, TNFSF15, TRAM1L1, TRIM22, TRIM24, TSC1, TSPAN8, TTF1, TTK, TUBA8, TUBG2, UBE2Q1, UBR4, UTP14C, WDR43, YIPF5, ZBTB41, ZNF132, ZNF141, ZNF221, ZNF235, ZNF28, ZNF30, ZNF304, ZNF329, ZNF669, ZNF682, ZNF717, ZNF737, ZNF8, ZNF814, ZNF845, ZNF860, ZP3
Column: supp_gkw757_nar-00810-met-z-2016-File016.xlsx-S3_RNAed-Unnamed_3
Caption: SUPPLEMENTARY DATA

Genes (80): ABHD3, ABL1, ADH1C, AFAP1, AHNAK2, ALDH3B1, ANKRD12, ANKRD50, ARID4B, ATM, ATXN7, C5orf46, CDC27, CLIP4, CMYA5, CNOT3, COG3, COG8, CSTF1, CXCL12, DHX29, DST, ECHDC3, ENGASE, EPC1, EVPL, FBXO28, FRS2, GSE1, IFT172, IKBIP, ITGB6, LDLR, LRP6, MAGI3, MED8, MFHAS1, MUC20, MUC6, NPIPA5, PER3, PHGDH, PIP4K2B, PKP1, PKP2, PPP2R2D, PPP4R3B, PRKCI, RASAL2, RCC1, RRP36, SLC4A2, SMC4, SREBF2, STON2, SYMPK, TAPBPL, THSD1, TM9SF4, TMC6, TMPRSS13, TNFRSF10C, TNFSF15, TRIM24, TSPAN8, TTF1, TTK, TUBA8, ZBTB41, ZNF132, ZNF235, ZNF28, ZNF30, ZNF304, ZNF329, ZNF669, ZNF682, ZNF8, ZNF814, ZNF845
Column: supp_gkw757_nar-00810-met-z-2016-File016.xlsx-S4_T-RNAed-Unnamed_3
Caption: SUPPLEMENTARY DATA

Genes (115): ACIN1, ACOT2, ACOT4, ACSM1, AIFM1, AKR7A3, APOBEC3B, ARMCX1, ARMCX2, ATP7A, ATRX, BCOR, BEX2, BTN3A2, CCDC74B, CDON, CELSR1, CITED1, CLCA2, CLIC6, COL4A5, CST2, CTAGE15, CYP2A6, CYP4F11, DLK1, DNAAF1, DRC4, DUSP22, EDA2R, EIF2S3, ELF4, ENOX2, ERAP2, FAAH2, FCGBP, GBP3, GPC4, GPRIN2, GRIPAP1, HCFC1, HDAC6, HIRIP3, HLA-DRB1, HLTF, HMGB3, IDS, IFI44L, IFIH1, IGSF1, ITM2A, KLHDC4, LAMP2, LMNB1, LTF, MAOA, MAVS, MED12, MICA, MID1, MLPH, MLYCD, MORC4, MTMR1, MUC20, MUC7, MXRA5, NADSYN1, NCF1, NDN, NLRP2, NPIPA5, PABPC3, PARP4, PBK, PEG10, PIGG, PJA1, PLIN4, PLXNB3, POLR3B, RAB38, RLIM, RP2, RPL10, RTL8A, SAA1, SERPINA11, SERPINA6, SLC35E2B, SLC7A2, STARD8, STEEP1, SVIL, TBC1D25, TMEM177, TMEM187, TMLHE, TPSB2, TPSD1, TRIM45, TSPAN10, TYW1, UEVLD, UGT2B17, UTP14A, UXT, WDR44, XIAP, ZDBF2, ZNF331, ZNF597, ZNF630, ZNF718, ZNF75D
Column: supp_gkw757_nar-00810-met-z-2016-File016.xlsx-S5_VSE-Unnamed_3
Caption: SUPPLEMENTARY DATA

Genes (151): ABCD1, AHCTF1, AIFM1, ANAPC1, ANKRD30B, AOC3, AP3S1, APOL4, AQP7, ARHGAP23, ARMCX2, ARMCX3, ARMCX6, BCLAF1, BCOR, BDH2, BOD1L2, BRD9, C1D, C4A, C4B, CCZ1, CD99, CDC27, CDK11A, CELSR1, CITED1, CPNE1, CSPG4, CTAGE1, CUL2, CYP4B1, DCLRE1C, DDX11, DGAT2, DGLUCY, DLK1, DTX2, DUSP22, DYNLT3, EIF5AL1, EOLA1, ERAP2, EXOSC3, F8, FAAH2, FAHD2B, FCGR3A, FLNB, FOLH1, FRG1, GBP3, GPR143, GRPR, H3-5, HDAC6, HEPH, HERC2, HLA-B, HLA-C, HLA-DQA1, HLA-DQA2, HLA-DQB2, HLA-G, HMGB1, HSPD1, IFT70A, IL32, KCNJ12, KMT2C, KRT15, KRT5, L1TD1, LIMS1, MAOA, MAP1LC3B2, MAP2K3, MED12, METTL15, METTL2B, MTRF1L, MUC20, NACA2, NAMPT, NBPF10, NDN, NLRP2, NOMO1, NOMO3, NPIPA5, NUDT12, PABPC3, PARP4, PCMTD1, PCSK7, PDCL3, PDE4DIP, PDPR, PEG10, PIP5K1A, PKD1, PLEKHA3, PLXNA3, PMS2, POLRMT, POM121, PPIAL4G, PRKRA, PRODH, PSPC1, RCN1, RETSAT, RHCG, RHPN2, RPL9, RPS2, RTL8A, SAMM50, SERPINA5, SLC2A3, SLC35E2B, SMG1, SPATC1L, SUSD2, SVIL, SYTL5, TAF1L, TCEAL3, TFE3, TMEM128, TPSAB1, TSLIG1, TUBA1A, TUBG2, TUBGCP3, TYW1, UBE2NL, UQCRHL, VWF, WWOX, XIAP, ZDBF2, ZNF286A, ZNF331, ZNF354A, ZNF417, ZNF419, ZNF587, ZNF701, ZNF714, ZNF717
Column: supp_gkw757_nar-00810-met-z-2016-File016.xlsx-S6_VSL-Unnamed_3
Caption: SUPPLEMENTARY DATA

Genes (636): A2ML1, AACS, AASDH, ABCD3, ABHD11, ABRAXAS2, ACKR2, ACO1, ACOX1, ACSL1, ADAM12, ADAT1, ADCK1, ADCY9, ADGRG6, AFDN, AHNAK2, AIFM1, AIRIM, AKAP1, AKAP13, AKAP6, AKR1C3, AKR1E2, ALCAM, ALDH5A1, ALG14, ALG8, ALMS1, ALPK1, ALS2, AMIGO2, ANGEL1, ANK3, ANKH, ANKRD30A, ANO9, APC, APOL6, AR, ARHGAP12, ARHGAP23, ARHGAP32, ARHGEF16, ARHGEF37, ARHGEF7, ARIH2, ASMTL, ATP2C2, ATP7A, ATP7B, ATP8B1, ATPSCKMT, ATRN, ATRX, BBOF1, BBS4, BCOR, BCR, BEX2, BIRC6, BMP6, BRCA1, BRD10, BRWD1, BSPRY, C1orf116, C5orf46, C6orf132, C8orf48, C9orf40, CAB39L, CACTIN, CAMTA1, CARD14, CAST, CBR4, CCAR2, CCDC125, CCDC157, CCDC159, CCDC170, CCDC186, CCDC34, CCDC50, CCDC71, CCDC73, CCDC88C, CCP110, CDAN1, CDH1, CDH3, CDON, CDS1, CELSR1, CEMIP2, CENPF, CENPN, CEP112, CEP152, CEP164, CEP290, CEP78, CES3, CFAP97, CHM, CHPT1, CIMAP3, CLCA2, CLDN8, CLIP1, CLSTN2, CMTR2, CMYA5, CNTROB, COG4, COL17A1, COL4A5, COX10, CP, CPAP, CPM, CPOX, CRADD, CTNS, CTPS2, CUL2, CUL9, CWC22, CYB5A, CYB5R2, CYP39A1, CYP4F8, CYP4Z1, DALRD3, DCAKD, DCDC2, DCP1B, DDI2, DDR1, DDX52, DENND4C, DENND6B, DHODH, DHX33, DIMT1, DIS3, DLAT, DLG1, DLG5, DNAAF1, DNAJA4, DNAJC15, DOCK1, DOCK9, DPH1, DRC4, DROSHA, DSP, DUSP22, DXO, DYNC2H1, DYNLRB2, DYRK2, EBP, EFS, EGF, EHF, EHMT1, ELAVL1, ELF5, ENPP5, EP400, EPB41L4A, EPB41L5, EPG5, EPHX2, EPM2A, EPPK1, EPRS1, ERBB3, ERBIN, ERI1, ERI2, ESR1, ESRRG, EVPL, EXOSC10, EZH1, FA2H, FAAH, FAAH2, FAM114A1, FAM13A, FAM161B, FAM241B, FAM76B, FAN1, FANCI, FAT1, FAT2, FGD6, FLNB, FOXA1, FOXRED2, FRY, FZD3, GABRE, GALC, GALNT3, GALNT7, GANC, GDI1, GEMIN4, GEMIN5, GFRA1, GGT6, GIMAP6, GIMAP8, GLB1L2, GLOD4, GOLGA1, GPAM, GPATCH3, GPATCH8, GPC3, GPN2, GRB7, GREB1, GSE1, GSTO2, GTF2F2, GTPBP10, HACE1, HAUS7, HCK, HDHD3, HEATR1, HECTD1, HEPH, HERC2, HIP1R, HOMEZ, HPS1, IARS1, IFT46, IFT70A, IGSF1, IGSF10, IGSF9, IL17RB, IL17RE, IMPA2, INCENP, INPP5J, INTS14, IRF6, IRX3, ITGA3, JADE3, KALRN, KANK1, KAT2A, KCNJ11, KCTD18, KDM2B, KDM3A, KIAA0586, KIAA0753, KIAA1671, KIF13B, KIF16B, KIF20B, KLC4, KLHL35, KMT2C, KMT2D, KNTC1, KRT23, KRT5, KRT7, KRT80, LAMB3, LARP1B, LARP6, LBP, LDLRAD3, LIAS, LINS1, LMNTD2, LONRF3, LOXL4, LRIF1, LRP2, LRP3, LRRC8B, LRRK2, LSS, LTF, MAGI3, MAML1, MAN2A2, MAOA, MAP3K1, MAP9, MAPT, MARVELD2, MARVELD3, MB, MCCC2, MCM4, MCPH1, MED9, METTL13, MGA, MICAL3, MICALL1, MIDEAS, MLH1, MLH3, MMS22L, MORC4, MPZL3, MRM3, MRTFB, MST1R, MTAP, MTO1, MUC16, MYEF2, MYH10, MYH14, MYO19, MYO5B, MYO5C, MYO9A, MYORG, MYSM1, NAF1, NAV2, NCAPD3, NCKAP5, NCKIPSD, NDNF, NEIL2, NEK3, NF1, NFRKB, NGDN, NHLRC2, NIPSNAP1, NLRP2, NOP56, NPTXR, NR3C1, NSDHL, NTRK3, NUAK2, NUDT12, NUDT7, NUP205, NUP210, NUP214, NUP88, ODF2L, OFD1, OGT, OMA1, OSCP1, PABPC1L, PACSIN2, PARP4, PATJ, PBLD, PCDHB10, PCDHB16, PCDHB2, PCDHB7, PCF11, PCM1, PCNT, PCNX1, PDCD6IP, PDE4DIP, PDHX, PDIA3, PEX11A, PEX14, PFAS, PGBD5, PGR, PHF14, PHRF1, PIGG, PIK3C2G, PINX1, PLCG2, PLCXD1, PLEKHA6, PLEKHA7, PLEKHG1, PLEKHS1, PLXNB1, PLXNB3, PMS2, PNMA8A, PNN, POFUT2, POFUT3, POLR1E, POLR2F, PON3, PPL, PPP1R12B, PPP1R26, PPP2R3B, PRDM15, PRKAR1B, PRMT2IP, PRMT7, PRODH, PROM1, PRPF18, PRR14L, PRRC1, PSTK, PTGR2, PTK2B, PTPN13, PTPN3, PTPRJ, PTPRT, PUDP, PUM3, PXK, PYROXD2, R3HDM2, RAB11FIP1, RANBP2, RAP1GAP, RBM10, RBSN, RCBTB1, RCCD1, RELCH, RERE, REV3L, RFWD3, RHBDL2, RHPN2, RNF122, RNF32, RNF8, RPAP1, RPGR, RPUSD4, RRP12, RSPH3, RTN4IP1, RTN4RL1, SACK1B, SALL2, SAMD9, SAMM50, SCAF11, SCAF4, SCD, SDR42E1, SEC24B, SEMA3B, SEMA3E, SERINC5, SERPINA3, SERPINA5, SERPINB5, SERPINF2, SETD6, SETD9, SFI1, SH2D4A, SH3BGR, SIK3, SIRAL2, SKIC3, SLC13A2, SLC16A13, SLC1A1, SLC22A23, SLC24A3, SLC25A24, SLC25A27, SLC25A37, SLC27A6, SLC35A3, SLC38A3, SLC38A9, SLC52A3, SLC5A1, SLC7A2, SLC9A1, SLC9A8, SLFN13, SLITRK6, SMCHD1, SMCR8, SMG1, SMG6, SMYD4, SNCG, SNX13, SNX19, SORBS1, SPDL1, SPEN, SPINT1, SRD5A1, SSC5D, ST3GAL4, STAP2, STAU2, STEAP2, STK32C, SYDE2, SYMPK, SYNJ2, SYNM, SYNPO2, SYTL4, TAB3, TAF1, TBC1D25, TBC1D4, TCEANC, TCF20, TCN1, TECPR2, TENT5C, TET2, TFE3, THOC5, THSD4, TIMELESS, TIPE3, TJP2, TJP3, TLE1, TMA16, TMEM175, TMEM231, TMEM25, TMEM81, TMPRSS13, TMPRSS3, TMTC4, TNK1, TOX3, TPGS2, TRAPPC4, TRIM52, TRIP4, TRPC1, TRPV1, TRUB1, TSHZ3, TSPAN6, TSPOAP1, TSTD2, TTC3, TTC7B, TTLL12, TULP4, TUT7, TXNDC16, UBE3B, UBR1, UBXN11, UGT2B11, USP10, USP34, VPS13A, WDR25, WDR48, WDR59, WDR90, WNK2, WRAP53, WWC1, WWC2, XIAP, YLPM1, YTHDC2, ZC3H18, ZC3HAV1, ZC4H2, ZCCHC2, ZDHHC17, ZDHHC7, ZFP90, ZFYVE26, ZNF10, ZNF112, ZNF142, ZNF154, ZNF174, ZNF175, ZNF23, ZNF250, ZNF256, ZNF286A, ZNF292, ZNF304, ZNF35, ZNF440, ZNF45, ZNF471, ZNF518B, ZNF521, ZNF57, ZNF594, ZNF600, ZNF610, ZNF630, ZNF671, ZNF675, ZNF700, ZNF713, ZNF75D, ZNF761, ZNF770, ZNF778, ZNF839, ZNF860, ZNF91, ZNG1B, ZXDA, ZZEF1
Column: supp_gkw757_nar-00810-met-z-2016-File016.xlsx-S7_T-VSE-Unnamed_3
Caption: SUPPLEMENTARY DATA

Genes (674): AACS, AASDH, ABCA9, ABCC11, ACACB, ACSL1, ACTL6A, ADCK1, ADNP2, ADPRM, AFDN, AFF1, AHCTF1, AHNAK2, AJUBA, AKAP1, AKAP13, AKAP6, AKR1C3, AKR7A3, ALB, ALDH3B2, ALDH7A1, ALPK1, ALS2, ALS2CL, AMIGO2, AMT, ANGEL1, ANKRD27, AOAH, APEX2, APOL6, AR, ARB2A, ARHGAP23, ARHGAP32, ARHGEF16, ARHGEF19, ARHGEF28, ARHGEF37, ARID4A, ARID4B, ATF7IP, ATL2, ATP10D, ATP11C, ATP2C2, ATP7A, ATR, ATRN, AXIN1, B3GALT5, B3GNT3, B4GALNT3, BARD1, BARX2, BBS1, BCL2A1, BCL2L13, BCOR, BCORL1, BDP1, BEX2, BFSP1, BLM, BLTP3A, BRAF, BSPRY, C16orf89, C20orf96, C2CD3, C6orf132, C9orf152, CA8, CABLES1, CAD, CAPRIN2, CARD8, CBLC, CC2D1A, CC2D2A, CCDC125, CCDC170, CCDC74A, CCNT1, CCP110, CDAN1, CDH1, CDH3, CDK7, CDON, CELSR1, CENPC, CEP170B, CEP192, CERS4, CFAP97, CFB, CGNL1, CHD1, CHD8, CHI3L2, CIAPIN1, CLMN, CLN5, CLUH, CMSS1, CMTR2, CMYA5, CNKSR1, CNOT1, CNTRL, COBL, COG3, COL5A3, COQ6, COQ7, CORO2A, CPAMD8, CPB1, CPSF6, CRACR2B, CRTC1, CRYBG3, CTTNBP2NL, CUL4A, CUL5, CYP4V2, DAAM2, DCAF4, DCDC2, DCLK1, DCP1A, DDX31, DENND4A, DHRS13, DHRS4L2, DHX37, DHX38, DIP2B, DIPK2B, DIS3, DKC1, DLAT, DNAAF1, DNAJA4, DOCK8, DPH1, DRC4, DSC3, DSG2, DSG3, DST, DUOX1, DUSP22, DYNC1H1, DYNC2LI1, DYNLT3, ECHDC3, ECPAS, EEA1, EHF, EIF2B5, EIF2S3, ELAPOR1, ELF2, ELMO3, ELP1, ELP2, ENOSF1, EP300, EP400, EPHA2, EPPK1, ERAP1, ERBB3, ERC1, ERCC6, ERI1, ERVMER34-1, ESPL1, ESR1, EVA1A, EVPL, EXD2, EXOSC8, FAAH2, FAM13A, FAM185A, FASTKD1, FAT1, FBXO33, FCGR2A, FECH, FHIP2B, FLI1, FLNB, FNBP4, FOCAD, FOXA1, FOXRED2, FRA10AC1, FRK, FRY, FUNDC1, FYCO1, GABRP, GALNT14, GALNT15, GASK1A, GCC2, GEMIN4, GEMIN5, GFRA1, GGT6, GLB1L2, GNRH1, GOLGA5, GOLGA8A, GPRC5B, GRAMD2B, GRB14, GRIPAP1, GRPR, GSDMB, GSTA1, GSTP1, GSTZ1, GTPBP10, GYG2, HAUS6, HAUS8, HEATR1, HELZ2, HERC2, HEXIM2, HIPK2, HIVEP1, HMGCS1, HPF1, HPS4, HS1BP3, HSDL1, HTT, HUWE1, IFT46, IL17RB, IL17RC, IL17RD, IL4R, INPP5F, INSR, INTS6L, IPO4, ISYNA1, ITGB4, ITGB6, ITPR2, JCAD, JMY, JRK, KANK1, KANK4, KANSL1, KARS1, KATNIP, KBTBD6, KBTBD7, KCNC4, KDM3B, KDM4C, KIAA1217, KIAA1671, KLHL13, KLHL18, KLHL25, KLK6, KLK7, KMT2A, KMT2C, KRT23, KRT6B, LAMA2, LAMP2, LARP1B, LARS2, LATS1, LCA5, LDLR, LETMD1, LGALS8, LINS1, LLGL2, LMNTD2, LNPEP, LONRF3, LOXL4, LPL, LRBA, LRG1, LRIF1, LRP2, LRP5, LRP6, LRR1, LRRC4C, LRRC8A, LRRC8B, LRRN1, MACC1, MANBA, MANEA, MAOA, MAP3K1, MAP6, MAPT, MARVELD2, MARVELD3, MB, MCC, MCCC1, MECP2, MED13L, METTL13, METTL22, MGA, MICA, MID2, MIDEAS, MLH1, MOB3A, MPZL3, MR1, MRM3, MS4A7, MST1, MTERF2, MTMR4, MTOR, MTUS1, MUC16, MUC20, MUC5B, MXD1, MYO5B, MYO5C, NASP, NBAS, NBPF1, NCF2, NDNF, NDUFA10, NDUFV3, NECTIN1, NEIL2, NEURL4, NFRKB, NFXL1, NGDN, NHSL1, NLE1, NLRP2, NOS1AP, NPIPB5, NPLOC4, NQO1, NSD2, NSUN4, NSUN7, NUCB2, NUDT12, NUFIP2, NUP88, NUP93, OBSCN, OGFOD3, OSCP1, OSGIN1, OTUD7B, P2RX7, P3H2, PABPC1L, PAFAH2, PARP4, PATJ, PCDHB10, PCDHB14, PCDHB2, PCDHB3, PCDHB4, PCM1, PCNT, PDE4DIP, PDE8B, PDLIM4, PDLIM5, PECR, PER3, PEX14, PFAS, PFKP, PGCKA1, PHLPP2, PHYHD1, PI3, PIGN, PIM2, PIP4K2B, PITRM1, PKP1, PKP2, PLAAT5, PLCB1, PLCE1, PLD2, PLEKHA4, PLEKHA7, PLEKHG4, PLEKHG6, PLEKHH1, PLEKHM1, PLEKHS1, PLK4, PLXNA3, PLXNB3, PMPCA, PODXL2, POLE, POLR1A, PPL, PPM1H, PPP1R1A, PRICKLE3, PRKAR2B, PRODH, PRORP, PRP4K, PRPF8, PRSS21, PRUNE2, PTER, PTGES2, PTPN13, PTPN14, PTPRK, PTPRS, PXK, QSER1, R3HCC1L, R3HDM2, RAB11FIP1, RABGGTA, RAD1, RAP1GAP, RAPGEF6, RAPGEFL1, RASEF, RBM15, RBM23, RBM33, RBM47, RCAN3, RESF1, RETREG2, RFWD3, RIPK4, RLIM, RNF111, RNF166, RNF213, RNF26, RNF43, RNLS, ROM1, RPAP1, RPGR, RPL15, RRP12, SACK1F, SACM1L, SACS, SASH1, SBF2, SCNN1G, SCUBE1, SELP, SEMA3E, SERPINA11, SERPINA5, SERPINB5, SETD6, SGF29, SH2D3A, SH2D4A, SHQ1, SHROOM3, SIN3B, SIRT5, SLC15A4, SLC16A4, SLC18B1, SLC25A43, SLC38A3, SLC44A5, SLC4A2, SLC52A3, SLC5A1, SLC7A6OS, SLFN13, SMCR8, SMG6, SMIM11, SMPDL3B, SMYD4, SNAPC4, SNX19, SNX30, SOCS6, SPATA13, SPATA18, SPATA20, SPEN, SPG11, SPTLC2, SPTY2D1, SREBF2, SSX2IP, ST14, ST3GAL4, STAP2, STARD13, STEEP1, STK10, STK32C, STK40, STX17, SUN1, SVIL, SWAP70, SYBU, SYDE2, SYNC, SYNE2, SYNE4, SYNPO2, SYNRG, TAF1C, TAF4B, TAF5L, TAMM41, TASOR, TBC1D1, TBC1D25, TCF20, TCOF1, TCP11L2, TEKT3, TFAP2A, TGFBR3, TGS1, THUMPD3, TJP3, TLN2, TLR3, TMC4, TMCC3, TMEM125, TMEM139, TMEM176A, TMEM187, TMEM25, TMEM254, TMPRSS13, TNFRSF10B, TNFRSF11A, TNK1, TNKS, TNRC6A, TOX3, TP53BP2, TRAIP, TRIM16, TRIM41, TRIM45, TRIM56, TRMO, TRMT2B, TRO, TRPT1, TSHZ1, TSPYL4, TSR1, TSTD2, TTI2, TTLL1, TTLL12, TTLL5, TUBG2, TUT4, TYRO3, UGGT2, URB2, USP28, USP36, USPL1, UTP20, VPS13C, VPS13D, VPS53, VSIG10, VWA2, WDR55, WNK1, WNK2, WRAP73, WRN, WWC1, WWC2, XIAP, XPO7, XRCC4, XYLT1, YTHDC2, ZBTB21, ZDHHC21, ZFAT, ZFP62, ZFYVE26, ZMYM6, ZNF100, ZNF106, ZNF112, ZNF133, ZNF180, ZNF19, ZNF229, ZNF23, ZNF239, ZNF256, ZNF260, ZNF268, ZNF274, ZNF275, ZNF334, ZNF35, ZNF366, ZNF404, ZNF416, ZNF443, ZNF449, ZNF468, ZNF510, ZNF514, ZNF518B, ZNF544, ZNF554, ZNF568, ZNF587, ZNF621, ZNF630, ZNF641, ZNF682, ZNF714, ZNF737, ZNF746, ZNF75D, ZNF79, ZNF8, ZPR1, ZSCAN31, ZSWIM1, ZWILCH, ZZEF1
Column: supp_gkw757_nar-00810-met-z-2016-File016.xlsx-S8_T-VSL-Unnamed_3
Caption: SUPPLEMENTARY DATA

Genes (283): AARS1, ABCF3, ABL1, ABRAXAS2, ADNP2, ADSL, AFF3, AKAP13, AKAP8, AKT3, ALDH1A3, ALG3, AMBRA1, AP4M1, APLP1, ARHGAP21, ARHGEF1, ARID1A, ARVCF, ASL, ASPH, ATF1, ATF7IP, ATG2B, ATP11A, ATP2C1, ATRX, AUTS2, BAZ1A, BBS10, BCR, BLTP2, BRD10, BRPF1, CALCOCO1, CALM1, CCAR2, CDADC1, CDK12, CDK5RAP1, CHD6, CLN3, CMYA5, COBL, COBLL1, CPQ, CPSF3, CUL5, CYRIB, DAB2IP, DBR1, DDX17, DDX47, DIDO1, DLG1, DNAJB2, DNAJC13, DUS2, E4F1, EHD1, EIF3K, EIF4G1, ELAVL1, ELMOD2, ELP1, ESYT2, EXT2, FGFR1, FOXP1, FZD3, GART, GGA1, GINM1, GIT1, GOLM2, GRPEL2, GSK3A, HPS4, HSPA14, HUS1, IDH1, IMPDH1, INSIG2, INTS10, ITGB1, JAK1, JMJD1C, KDM6A, KIAA0232, KIAA1586, KIF16B, KIF3C, KLHL36, KMT2A, KMT2B, KMT2D, KMT5B, KPNA3, LDB1, LETM1, LIN54, LOXL3, LRP12, LYSMD3, MACF1, MAN2B2, MAP2K4, MAPK3, MARS2, MBD5, MDC1, MED22, MEN1, MEX3C, MFSD6, MINK1, MIS18BP1, MMD, MRPL45, MTRF1, MYO5C, MYO9B, N4BP2, NACC1, NAV2, NCAPD2, NCKAP1, NCOR1, NDST1, NDUFAF4, NEDD9, NEMF, NEO1, NIPBL, NOAZFP, NOL11, NR3C1, NSD1, NTRK2, NUAK1, NUDT22, NUP188, ODF2, OGA, OMA1, OPLAH, OSCP1, OXSM, PACS2, PACSIN2, PASK, PCDHB5, PDK2, PERP, PEX1, PGBD1, PHAF1, PHF12, PHLPP1, PIK3C2A, PIK3CA, PKN2, PLPBP, POGK, POLR1B, PPHLN1, PPP2R2A, PPP3CB, PPP4R3A, PRKDC, PROSER1, PRRC2C, PSEN2, PSMD11, PTBP3, PTHLH, PTK2, PWP2, RAD51C, RAF1, RBBP6, RBM26, RBM28, RHPN2, RIF1, RLF, RNF213, RNF6, RPTOR, RRAGD, RRBP1, RUSC2, SAFB, SAMD9, SCAF4, SCYL3, SEC13, SEC24C, SEMA6A, SETX, SF3B1, SH3RF1, SHANK2, SHKBP1, SIRT1, SLC12A7, SLC35B2, SLC39A1, SLC49A3, SLC8B1, SOCS6, SPIN1, SPPL2A, SPPL3, ST6GALNAC6, STAT5B, STAU1, STX8, SUCO, SUGP2, TACC3, TAF13, TAF3, TAOK3, TASOR, TBCD, TBCK, TCF7L2, TCOF1, TEP1, TFAP2A, THOC5, TIMM50, TLCD3A, TLR3, TMCO6, TMEM115, TMEM131, TMEM186, TMEM214, TMEM53, TMEM97, TMTC4, TNRC18, TOMM40, TP53, TP53BP1, TP53BP2, TPRKB, TRIM5, TSLIG3A, TUFM, TULP4, TYK2, UBP1, UBQLN4, UBR3, USP11, USP9X, USPL1, VPS52, WARS2, WDR48, WDR54, WHAMM, WWC1, WWC2, XPO1, YEATS4, ZBTB22, ZBTB40, ZHX2, ZKSCAN1, ZNF24, ZNF282, ZNF384, ZNF484, ZNF592, ZNF700, ZNF780B, ZNF841, ZNF91, ZSCAN29
Column: supp_gkw757_nar-00810-met-z-2016-File016.xlsx-S9_SOM-Unnamed_3
Caption: SUPPLEMENTARY DATA

Genes (547): ABCA1, ABCC11, ABCC3, ABCC5, ABLIM1, ACOT9, ACSF2, ACTR8, ADAM17, ADAP1, ADCY6, ADCY9, ADI1, AFAP1L2, AFDN, AGAP1, AGFG2, AHNAK2, AKAP1, AKAP12, ALDH4A1, ALMS1, ALPK1, ANK3, ANKRD11, ANKRD49, ANXA6, AP2B1, AP3D1, ARAP3, ARCN1, ARHGAP32, ARHGEF16, ARHGEF26, ARHGEF3, ARIH2, ASCC3, ASNS, ATF1, ATF7IP, ATP11A, ATP2A3, ATP2C2, ATR, ATXN1, AVL9, B3GLCT, B3GNT3, BARX2, BBOF1, BBS2, BCL2L13, BDP1, BLMH, BLTP3A, BNIP3, BOD1L1, BRD10, BRPF1, BRWD1, BST1, BTD, C1QTNF1, CAB39L, CAMK1D, CAND2, CAPN7, CARS2, CBR4, CCDC146, CCDC170, CCDC186, CCDC6, CCDC71, CCDC91, CCDC9B, CD109, CDAN1, CDC25B, CDH3, CDON, CEP85, CEP89, CETN3, CFAP69, CHAMP1, CHD1, CIB2, CLBA1, CLN5, CLSTN2, CLYBL, CMTR2, CNNM2, CNOT10, CNOT4, CNPY3, COG1, COG4, COMMD10, COQ3, COQ6, CP, CPT2, CRAMP1, CSRNP1, CSTA, CTC1, CUEDC1, CUTC, CWF19L2, DCAF1, DCAF5, DCLRE1A, DCP1A, DDIT3, DDX1, DDX20, DELE1, DENND1C, DHFR2, DHRS1, DHTKD1, DHX35, DHX37, DHX38, DIP2A, DLG5, DLST, DMD, DMXL1, DNAJA4, DNAJB9, DNAJC11, DNAJC13, DOCK1, DOCK9, DRG2, DSTYK, DYNC1H1, DYNLRB2, DYRK2, EDC4, EDN1, EEF1AKMT3, EHHADH, EHMT1, ELAPOR2, ENOSF1, EPG5, EPHA1, ERAP1, ERBB2, ERBIN, ERLIN1, ESR1, ESRP1, EVPL, EXD2, EXOSC10, EXOSC7, EXOSC8, FAM161B, FAM241B, FASTKD1, FAT1, FBLN5, FBXL4, FBXO25, FGD3, FGFR2, FHOD3, FKBP15, FLNB, FOXRED2, FRK, GALNT7, GAREM1, GASK1A, GCFC2, GCNT2, GEMIN4, GFRA1, GGA2, GGA3, GJC3, GLI3, GMDS, GNL3, GOLGA5, GOLGA8A, GPD1L, GPR155, GPR180, GRHL3, GSE1, GSTM3, GTF2E1, GTF2F2, GTF2IRD2, GTPBP10, HACD1, HACD3, HDAC11, HDHD3, HEATR5A, HEXD, HHAT, HIVEP2, HK2, HLA-DQA1, HMGCS1, HMGXB3, HSPA6, HUWE1, IBTK, IFT74, IGF2R, IL17RB, IL17RC, ILK, INTS11, IQCB1, ITGA3, ITGA9, ITPKB, ITPR1, JAGN1, KANSL1, KANSL2, KAT6A, KAT6B, KDM3A, KDM6A, KIAA0753, KIAA1671, KIF16B, KRT23, LAD1, LAMB1, LAMB3, LAMC1, LARP6, LARS2, LCA5, LDLR, LGALS3, LINS1, LMTK2, LPCAT2, LRCH1, LRCH4, LRIF1, LRP2, LRRN1, LSS, LTF, MAML1, MAP3K1, MED16, MED23, METTL4, MFAP3, MFGE8, MIA3, MICA, MICAL3, MIDEAS, MIOS, MKS1, MLH3, MLX, MORC2, MPDZ, MRPL28, MRPL58, MTHFD1, MTMR2, MTNAP1, MTOR, MTRF1, MTRR, MUC20, MXI1, MYO18A, NAXD, NBEAL2, NDUFAF1, NDUFAF2, NDUFS1, NEK3, NEK4, NFATC3, NFKBIZ, NHSL1, NIN, NLRC5, NLRP1, NMT1, NOP16, NOP9, NPLOC4, NRDE2, NSRP1, NT5C2, NTAN1, NUDT18, NUP153, NUP155, NUP42, NUP54, NUP88, NUP93, NYNRIN, OAT, OGFOD3, OPA1, OSBPL10, OSCP1, OSGEP, OXNAD1, PANK4, PARL, PARP14, PARP4, PATJ, PBRM1, PBXIP1, PCDHB9, PCM1, PCNX2, PDCD11, PEAK1, PER3, PFAS, PGBD2, PGR, PHACTR4, PHF12, PHF14, PHYHD1, PIGN, PIGO, PIGR, PIK3R1, PINX1, PIP5K1C, PITRM1, PLD2, PLEKHA1, PLEKHG4, PLEKHS1, PMS2, POLR2A, PPIP5K2, PPL, PPP1R9A, PPP2R3A, PPP6R2, PPWD1, PRIMA1, PRKAR1B, PRKCD, PROSER1, PRPF8, PRPSAP1, PSEN1, PSEN2, PSMC5, PSMD9, PSTK, PTK2B, PTPN21, PTPRK, PTPRM, PWWP2A, QPCTL, QSER1, RABEP1, RAP1GAP2, RAPGEF6, RBM26, RBM34, RBM6, RCAN3, RCN2, RELN, RETREG2, REV3L, RFK, RFNG, RFT1, RFWD3, RFX7, RIOK2, RMND5A, RNF123, RPAP1, RPTOR, RRP12, RSBN1L, RSPH3, RTP4, RUBCN, SAXO6, SBNO2, SCFD2, SCRN3, SDF4, SDHA, SEC23B, SEC23IP, SETD2, SETD6, SETD9, SETDB2, SETMAR, SF3A3, SGTA, SH2B3, SH3BP5, SHARPIN, SHQ1, SHROOM3, SIAE, SKIC3, SLBP, SLC16A5, SLC23A2, SLC25A37, SLC29A3, SLC30A5, SLC34A2, SLC38A7, SLC7A2, SLC9D1, SLFN13, SLITRK6, SMARCA2, SMC2, SMC6, SMCHD1, SMCR8, SMG6, SNAPC2, SNX16, SORT1, SPATA20, SPECC1, SPEN, SPRY2, SRL, ST3GAL4, STEAP2, STX6, STYXL1, SUCLA2, SYNE2, SYTL1, TAF1C, TARBP1, TATDN2, TBC1D2, TBC1D32, TBC1D4, TCF20, TFB2M, TFIP11, TFRC, THUMPD3, TJP1, TJP2, TMEM106B, TMEM106C, TMEM131L, TMTC4, TNC, TNFAIP8, TNS3, TOP3B, TOR1B, TP53BP2, TPP2, TRIM16, TRIM65, TRIO, TRIP12, TRPV1, TSEN54, TSNARE1, TTC3, TTC9C, TTI2, TTLL12, TXNDC16, TYRO3, UBA7, UBE2O, UBE2Z, UBE3B, USP18, USP36, USPL1, VPS11, VPS13D, VPS26B, WASHC4, WDR11, WDR25, WDR35, WDR91, WNK1, WRN, WRNIP1, WWC2, WWP2, XPO6, XPO7, YEATS2, YJU2, YLPM1, ZBTB2, ZBTB35, ZBTB49, ZC3H13, ZCWPW1, ZFP90, ZNF135, ZNF138, ZNF19, ZNF227, ZNF230, ZNF260, ZNF292, ZNF331, ZNF45, ZNF543, ZNF589, ZNF620, ZNF621, ZNF624, ZNF74, ZNF77, ZNF778, ZNF8, ZNF839, ZXDC
Column: supp_gkw757_nar-00810-met-z-2016-File016.xlsx-S10_LOH-Unnamed_3
Caption: SUPPLEMENTARY DATA

Paper: PMC5159535
